Paper: PMC8572956
Source: Rummagene, which extracts columns of genes from supplementary tables. Genes are given as human symbols even where the study used another organism, and not in the table's order.

Column: main.nxml--Gene
Caption: growth factors and receptors is reported, many of which had never been reported before (**Table 5**)  Growth factors and growth factor receptors identified in the in the amnion proteome analysis. Proteins marked with an asterisk (*) are novel identificationsHDGFLTβP4MYDGFIGFBP1IGFBP3LTβP1LTβP2HGSEGFRPDGFDGRB2WNT5AIGFBP2IGF2BP3IGF2BP2EPS15L1EPS15FZD1IGFBP7IGFALSFGF2IGFBP4TGFβ1I1IGF2RGFERPDGFBIGF1RWNT2FZD6TGFβR2OGFRLTβP3WNT7ATGFβRAP1HGFIGF2BP1WNT11TGFβR1
Genes (30): WNT7A, WNT2, GRB2, IGFBP2, PDGFD, FZD6, PDGFB, IGF1R, IGFBP4, EPS15, GFER, HGF, OGFR, WNT11, EPS15L1, MYDGF, FGF2, IGFBP7, HGS, IGF2BP2, FZD1, IGFBP3, HDGF, IGF2BP3, IGF2BP1, IGF2R, IGFBP1, EGFR, WNT5A, IGFALS

Column: mmc2.xls-Table_S1-Unnamed_2
Caption: Supplementary data 2
Genes (15): COL5A2, FBN1, COL4A1, SERPING1, COL7A1, FN1, COL1A2, COL5A1, COL1A1, FBN2, LMAN1, SERPINA1, COL4A2, BGN, S100A6

Column: mmc2.xls-Table_S2-Unnamed_2
Caption: Supplementary data 2
Genes (9): FBLN1, S100A11, CTSB, LTBP2, IGFBP1, ECM1, CSTB, LGALS1, LGALS3

Column: mmc2.xls-Table_S4-Unnamed_1
Caption: Supplementary data 2
Genes (2043): BTF3L4, HINT1, NXN, CCT5, TLN1, COL3A1, SKIC3, OMD, SKIC2, SCFD1, DNAJB1, VEGFA, PMM2, CANX, DLG1, APOA2, NUMA1, RBM25, VARS2, HEBP1, LGALS3BP, C1QC, POFUT2, SLPI, SRP54, RPS15A, GALNT2, CYP2W1, ELOB, RABGGTA, WDR44, TMED9, LAMTOR1, HNRNPH2, ITPR3, ATIC, SAMHD1, ABHD11, RPL17-C18orf32, ZFPL1, NDRG2, OLA1, A1BG, OTUB1, LAMTOR2, COPE, DLST, CNP, ALDH7A1, DYNC1H1, PPA2, EHD4, MMUT, RPS4X, EIF1, CDC42BPB, RPS25, RNASET2, LOX, XPNPEP1, VBP1, HNRNPC, C4BPA, RAP2B, PKP1, FUCA1, SNU13, ACAD9, MFGE8, NIBAN2, HSPB8, RUVBL2, VWA1, VDAC3, RASA1, HM13, SEPHS1, MTOR, VDAC2, PPP4R1, TRIP10, ERH, PYGB, PDP1, PHB1, LMO7, RMDN3, NDUFAB1, OGDH, RPL23, KIF5B, CRK, PRG2, ANXA7, CPPED1, SUCLA2, MACROD1, SEC11A, RPS14, TSN, RPL18A, UCHL5, PGD, PSMD3, TKT, SF3B1, NUP85, RAB34, FIS1, NARS1, KNG1, EIF3F, CSTB, CHMP5, UAP1L1, CCT4, VASP, ATP6V1H, MPST, MPRIP, TMX4, DPYSL2, MMS19, STAT6, C6orf132, ARPC3, UFSP2, SEPTIN2, TMED4, ACBD3, KPNA4, SBF1, SNRPF, CRYAB, S100A9, EXOC5, UFC1, LGALS3, RIPOR1, MYO1E, NUP160, SRSF1, ARAP1, PSMC5, SDCBP2, SRSF9, EDF1, DPP3, ANXA4, SLC25A6, RPL36, XPO7, PPP1R7, PSMD9, UTRN, NACA, CPTP, GOT1, HSPBP1, HNRNPDL, HACL2, GYG1, DBN1, VPS51, CCT3, MAPK1, TMED10, EPB41, ARHGEF7, KLC3, SERPINA1, ADK, CZIB, SRP68, CAPS, COL4A2, PXN, SPCS3, ABCE1, TMEM87A, HEXA, EWSR1, UPF1, EIF4G2, CRABP2, SLC25A1, GPX8, VCAN, EPHX1, PFKP, RPL8, ORM2, LGALS7, RNH1, LARP1, TUBGCP2, CAPRIN1, HDHD2, S100A10, IVNS1ABP, TMED1, ACTN4, G6PD, COL12A1, PSMA5, STRAP, LTF, NUDT5, NDRG1, PPP6C, TUBB, VIM, KHSRP, RPL32, POR, ACTR10, EXOC6B, CDC37, RPL35, MMP2, FBLN5, GART, ENO1, CLU, CYC1, AP2B1, NAXE, CAVIN3, RTRAF, PPP2R2A, DIAPH2, VTN, EIF2S3, LMAN1, OCIAD1, RPS2, STAT1, BAG5, C8orf82, GNG12, NID1, FLT1, COL5A1, ASPH, ITGB1, HDHD3, ITGB5, GNA11, CAVIN1, PRKAR1A, SRP9, CYRIB, NFKB1, KDELR1, EXOC4, CLDN4, SLC27A1, SUB1, PAEP, BLVRA, GPX1, PABPC1, GCN1, SCEL, ECM1, KDSR, BROX, PPP1R12A, CD9, MSN, DDAH2, RPL18, PCYOX1, CLIC2, DDX6, MYL12A, HSPA5, MXRA8, CKAP5, RRBP1, AP1G1, CTBP1, ETHE1, ARMC1, F2, LANCL1, CTNNBL1, APOA1, TUBB6, PI4KA, XRCC6, APRT, SNRPD2, PSMC2, PSMA4, RHOA, ETF1, G3BP2, GRPEL1, CLTB, CBX3, HAPLN1, TXNL1, TYMP, MYH14, WDFY1, DSP, SEC24A, PLOD2, GRB2, SPCS1, EXOC7, SEC23A, ACTN1, ASPN, PLIN3, PRKAA1, ATP5PO, PGM1, PDIA5, AGK, PTPA, SH3GLB2, FASN, CYRIA, TNS4, RPN2, PEA15, AHCY, LAMB2, ATP2B1, EIF3E, ACTR3, PPP3CA, NME3, KRT8, MTCH1, NAP1L4, UBXN6, OPA1, CERCAM, MAP4, CAV2, YWHAG, MIF, SLC27A3, CREG1, HCFC1, COX5A, PAPPA2, MECP2, TECR, TMOD3, DHX15, LPCAT2, RPL19, SRP19, CLMN, RNF31, FN3KRP, SCRN1, LRRC17, TTLL12, IFITM2, BKGD, ADSS2, FARSA, TPM1, FCGRT, PGK1, RPLP1, PPP1R14B, SUMO4, PTGFRN, EIF3M, SAR1A, PSMA7, ATXN2L, SARS1, RCC1, USP5, CLIC1, STXBP3, TAPBP, FKBP5, RPS19, RANBP1, GALT, NUDC, ALDOC, PNP, HNRNPA3, EHBP1L1, A2M, DCTN2, TKFC, VPS37C, PSMD12, ITGAV, RBBP9, GOLGB1, DPP4, ITIH5, PLEKHA2, RRAGA, GATM, TNXB, AHNAK, NPC2, EXOC8, SNX2, DBT, SACM1L, FMOD, S100A6, NPEPPS, QARS1, SEC24D, RPS16, PGM3, ATP5MG, SNRPD1, KPNA6, FKBP3, ITGB6, MOGS, MX1, RAB6A, EFEMP1, UBQLN1, NIT2, LMAN2, IST1, RPA2, GPNMB, PLG, CRISPLD2, MYDGF, ERLIN1, HSP90AB1, PAFAH1B1, DNAJC8, UNC13D, COL1A1, SYNE1, S100A14, SYNE2, STAM, EIF4B, CTSD, GBE1, VARS1, AP1B1, FLII, EXOC2, NUCB1, AGR2, ETFB, GAA, TGFB1I1, ADD3, KRAS, MYBBP1A, RALB, H6PD, SRP14, SEPTIN10, NPLOC4, CP, TPPP3, MRC1, FLOT2, ILF3, UBE2N, MSLN, NDUFS7, HMGCL, ILK, ITGA2, SNRNP40, PPP2R1A, SF3B2, ABI3BP, TUBB8, TMED2, PLCD3, RPS27A, STK24, HPX, SERBP1, FHL2, CAPN7, PEDS1-UBE2V1, RPL10, PTMA, VPS26A, CRYZ, RAB1A, PSMD1, AP2A2, NNMT, GNAI2, PSMD8, BGN, DYNLL1, PSMB5, EMILIN2, COPA, NAA25, VAV2, CRADD, ERLIN2, FABP3, NAALADL2, ALG11, MLEC, PTGR1, CPOX, MUC16, PLCB3, CAMSAP1, CDIPT, DPYD, UBA6, FGA, PGLS, PA2G4, RPL13A, PKP2, CKAP4, SBDS, HDGF, DCTN4, HSPA2, IMPDH2, LRPPRC, CSNK1A1, EPPK1, HIBADH, TUBA4A, IFIT3, MTHFD1, RTCB, SRP72, FNBP1L, NT5C, PSMB6, AKR7A2, DHRS1, RPS18, ENPP1, XRN1, RPL7, OAS2, DDOST, CMAS, IARS1, DNPEP, NAPRT, FNTA, ALDH18A1, DYNLL2, LMNB1, H1-10, ATP6V1B2, ANXA8L1, CALD1, STXBP2, FARSB, ACTB, HADHB, SEPTIN8, PDCD5, DSG1, KANK1, GSTM2, H2BC3, FTL, MESD, HSPA4, CMPK1, CALU, VPS18, PRDX5, RAD50, KANK2, RPL5, RANBP2, SGSH, PIGT, ARL1, NIT1, RPN1, RAB3GAP2, KGD4, ITIH2, CDV3, ACTR2, RPL38, BIN3, PPL, TRIO, CSNK2A1, XPO1, RPS29, WDR77, DDT, CD55, EIF5, HNRNPA2B1, HIBCH, PLOD1, YKT6, PSMB1, SNAP23, TARDBP, CRIP2, MYO18A, PPP4R3A, RNPEP, IDH2, CUTA, ELOC, CBR1, SERPIND1, TINAGL1, TM9SF2, PRKACA, APMAP, EIF3I, SNTB2, BCKDHA, P3H3, GBF1, MDH1, COL1A2, IGFBP3, PLD3, VPS29, RPS3A, ERP29, THSD4, MAP2, CTSB, LAMB1, YWHAB, DCN, HMGA1, AK4, LAIR2, ARFGEF2, SORT1, DENR, DOCK7, ARL6IP5, FGG, PDLIM4, MYH10, STIP1, UROD, EMC1, PDPR, RANGAP1, PTX3, LTA4H, SETD7, APPL2, ACP1, TSLIG3B, POLR2H, USP14, CSPG4, MYO6, PTK7, RPS5, PPP2R5D, AHNAK2, ISOC2, HNRNPL, TPR, LAD1, HSPE1, ODR4, GNAI3, C2CD2, MRC2, PDK1, NUP107, SLC25A22, NID2, PDCD6IP, PURB, TAGLN, HEBP2, CRELD1, FAM120A, OAT, TNPO3, KYAT3, RPRD1B, RPL37A, CLINT1, CAPZB, TES, SRC, YARS1, NEBL, RARS1, H2BC15, ACTR1B, DNM2, MET, TOM1, SLC16A1, SP100, ATP5PF, RO60, PPIB, CAND1, HOOK3, ATXN10, CSK, AARS1, COG3, POFUT1, PDIA6, NANS, EEF1G, PRDX6, EGLN1, ESRP1, SF3B3, BPIFA1, XRCC5, MFAP2, EVPL, NHLRC3, GMPR2, HUWE1, SCAMP2, IGFALS, TOR1AIP1, ANXA2, HGS, PRPSAP1, TIMP3, FBLN2, TALDO1, MACROH2A1, STARD10, ABHD10, IL4I1, COL6A2, DYNLRB1, SVIL, DOCK5, ALPP, ITGA5, DSG2, RAB25, LTBP4, HSPA8, ILF2, FHL1, JPT2, RAB35, FBXO3, CFL2, EPRS1, ARHGEF37, ZG16B, BANF1, DUS4L-BCAP29, CD109, LAMTOR3, SEC61B, SFXN1, S100A13, CSNK2B, A2ML1, LONP1, EBP, CPXM1, NCKAP1, HPRT1, SRSF6, BCAT1, TNS1, RACK1, LRPAP1, PDXDC1, GFPT1, FKBP9, PDLIM1, SNRNP200, UBA1, GSTO1, TUFM, ATP6V1A, HYOU1, RPA3, ITPRID2, POGLUT3, GBP2, APOOL, NDUFV1, AMPD3, EIF5A, CHID1, LAMA3, HP1BP3, RMDN1, RAB14, VASN, TMX1, GM2A, MME, AMBP, ADSL, NMT1, CD2AP, ASAH1, TSG101, EIF6, STOML2, NT5E, RPS9, RAB1B, SUPT16H, ISLR, AP3M1, PITPNA, MICOS13, C9, RER1, AP3D1, LHPP, RPE, YBX1, LAMA5, CCT7, HARS1, EIF4A2, AKR1B1, FLNC, RPS17, FABP5, PCBP1, RAN, RPA1, CAMK2G, TPM4, UBA2, PLCD1, SNX5, PDIA4, RPL7A, VCP, CALM2, MYO1D, PFDN5, VPS4B, F13A1, SDHA, NDUFS2, PZP, BCKDK, RPL13, MEAK7, MTX2, RAB3GAP1, RIC8A, BCKDHB, EMD, PAK2, CTSZ, FSCN1, DUSP14, P4HA2, ALAD, SCAMP3, HADHA, ARL3, MYO1C, CORO1B, BLVRB, SERPINA6, YWHAH, CA1, LRRC1, MARS1, SLC27A6, PCBP2, ABCD3, CALR, LSM4, SAR1B, SYNCRIP, RPL15, DCPS, GNB1, ARPC5, EZR, LDHA, KARS1, LAMA2, CCT2, EIF4A3, GPD2, HDAC7, BTF3, LYPLA1, NDUFB10, CD81, SLC4A1, MAPK3, HBD, HSD17B4, ITGB4, ADRM1, CAD, SSB, BCL2L13, CYFIP1, ESYT1, EHD1, FBXO2, PLXNB2, EIF2AK2, COPG2, SEPTIN7, USP47, NGEF, PRKAG1, PSMA3, VAMP3, GLRX3, ABAT, PBDC1, DST, PSMC6, TAF15, ATP5PB, ATP6V0D1, MGMT, GNG10, RAB7A, PRDX3, ATP1A1, GRSF1, EIF3J, MTX1, DLD, IDH3A, DDX60, METTL26, UPK1B, EPS8L2, MAPRE1, TRAPPC5, STT3A, GSTK1, UBL3, PRDX4, TPP2, ARPC4, AIFM1, CAPNS1, LETM1, CTSA, PTPN23, COL15A1, STK38, MYL6, KRT4, VAPB, PUF60, SAE1, EPS15, GLS, PSMA1, PSMB2, HOOK2, TBC1D23, CD163, IQGAP1, BCAP31, RCN2, PSMD7, MFAP5, NLRX1, ANP32B, ARHGAP1, ATP1B1, ORM1, MTPN, HSD17B10, ITIH1, VAMP8, LRRC59, PAFAH1B2, ACSL1, C1R, TM9SF3, MYG1, HNRNPD, DPT, ADAMTSL4, CAPG, ALDH16A1, NBEAL2, PRRC1, EIF1AX, SOD2, MPDU1, PTGES, IARS2, BAIAP2, CTTN, DHX9, IPO9, TLN2, APOH, LAMP1, RHOC, RAC1, PGAM1, CUL4A, MYADM, NDUFV2, PTK2, GBA1, FGB, CNDP2, SRM, VPS35L, GORASP2, GSN, COPB2, RRAGC, NDUFA12, SH3BGRL, ST13, MAP1B, ETFA, RPL28, HK2, SURF4, GLOD4, PTGR3, SELENOF, POGLUT1, NCSTN, UGP2, BDH2, CSRP1, NSFL1C, HEXB, VPS28, MUC1, DNAJB4, SYPL1, ADPRS, ARF4, STXBP1, SUCLG1, SCP2, RAB11FIP1, DAPK1, CAB39, TOR4A, CAPZA2, CKB, RPL11, APOB, LOC102724023, IKBIP, PSMD5, ARPC1B, EFL1, DLAT, MELTF, CLTC, ACOX1, SFXN3, TBCA, CUL5, SCYL1, HLA-A, KTN1, FKBP1A, KPNA3, CTSH, LYPD3, IGBP1, ALDOA, UQCRC1, PSMD11, CNPY4, RBM39, TBCB, SF1, POF1B, MXRA5, CDK6, NOP58, AHSG, LAMP2, HNRNPR, KRT10, SLC16A3, TGFBI, RPS15, ELAVL1, ARHGDIB, LRRFIP1, ARFGAP3, LIMA1, COG2, LASP1, RPL36A, PRCP, SERPING1, U2AF1, DNASE2, TPM2, PCOLCE, NBAS, GPRC5A, COL4A6, PSMA6, IPO11, ADIRF, SERPINB1, SUCLG2, YAP1, NAGA, DDX3X, S100A4, CCS, UQCRC2, UPK3BL2, RTCA, PTGES2, MAL2, PACSIN3, PSME1, ANXA6, MAP2K2, TNC, SEPTIN11, CLIP1, LTBP1, EIF3D, TMEM126A, PKM, LAMC1, EMILIN1, HSPA9, ZNF185, NUCB2, DUSP3, MGST3, MANF, IQGAP2, PSMB7, SH3GLB1, ERGIC1, ECH1, DHRS7, ESYT2, RECQL, TPT1, MMP19, GLO1, RPL21, NAA15, TIPRL, TBL2, LAMB3, ECI1, SND1, SEC31A, LZTFL1, MCTS1, GPX7, RBM3, JCHAIN, PFN1, RPS7, NIN, UQCRB, VWA5A, HNRNPA0, HLA-DRA, CAMK2D, SAMM50, PPIC, RTN4, VPS35, SERPINE2, CEMIP2, RCN1, PCK2, HNRNPM, DDB1, TJP2, GOLGA2, HSD17B2, FDPS, HMGB1, TPP1, TXNDC12, NECTIN4, VCL, PDXK, TRIM28, CRKL, SIGMAR1, CPNE3, TACSTD2, CCAR2, NRM, LCP1, RRAS, IPO4, SGTA, ABHD12, ARHGAP35, ECHS1, MT-CO2, SUGT1, BCLAF1, SRSF3, CARM1, FUBP1, TPD52, SH3BGRL3, PPP1R13L, ATG7, FAP, MEST, VILL, SEC24B, STX4, SERPINF1, SERPINB5, DKC1, ISG15, COL17A1, USP9X, DECR1, PDHA1, ACADVL, IBA57, ATP2B4, BAG3, LRRC47, C1QB, DNAJA3, COL7A1, PEBP1, SFN, FKBP10, GLB1, GLUD1, UGDH, COPS4, DGKA, GALE, AK2, LIMS1, INF2, AKR1A1, TM9SF4, NSF, SERPINE1, GRHPR, RDH11, COG5, SEC61A1, EIF4H, PRMT5, DYNLT1, TAX1BP3, FBLN1, PHB2, G3BP1, NSUN2, ENO2, FLNB, PICALM, TUBG1, RPS20, MARCKS, PON1, DAZAP1, AOC1, CYBB, H1-5, PAFAH1B3, UFM1, PLEC, RAB11B, COL4A1, CPNE1, RPL4, PSMD2, ERP44, SUMF2, GOT2, PFKM, GIGYF2, ARHGDIA, INPPL1, SACK1H, CAST, SKIC8, RPS3, IPO5, NAGK, CNOT12, GMPPA, EEF1A1, PSMG1, SPINT1, DARS1, VPS4A, DNM1L, RAB10, ISOC1, MTAP, GLRX, ARF5, S100A8, EML2, SERPINB6, DNAJA1, LRCH4, LTBP2, TIMP1, ATP1B3, EIF2S1, IDH3B, PRELP, SFRP1, PDCD6, STAT3, DGLUCY, GSR, COBLL1, SPRR3, ATP5PD, SPTBN2, ANXA8, FERMT2, FTH1, IDH1, HNRNPA1, UAP1, SPAG9, MYO5B, CROCC, SLK, P4HB, LY6G6C, MACF1, PCYT1A, ACLY, MATN2, DSC3, SMC3, TRIM25, CYB5R2, SLC44A2, NCLN, GMPPB, SET, PUDP, CCT6A, CISD2, ITGA3, NDUFS1, SOWAHC, GOSR1, SLC25A12, RAB21, CS, RAD23B, QSOX1, NPM1, ABCF1, TSPO, HNRNPH3, LMNA, ANXA3, STIM1, METAP2, TPM3, VPS26C, HACD3, PLSCR3, SLC25A13, PRPF8, RBBP4, TTC6, EPS8L1, RAP1GDS1, FXR1, AASDHPPT, GNAQ, HDAC6, PGRMC2, MSH2, SEC13, MYOF, GDI2, COPS5, AFDN, UBR4, UBAP2L, HADH, MBOAT7, SKP1, BSG, ACTA1, ABI1, RPL30, IMPDH1, TNPO1, TFRC, PGM2, SFPQ, DNAJC13, LSS, RUFY1, GTF2I, C1orf116, TSFM, EEF2, NCEH1, GOLGA3, ALCAM, PLOD3, NUCLEOLIN, SUN2, TARS1, AFG3L2, UBE2D3, DERA, CHMP4B, ABR, C3, UFL1, SERPINH1, USP15, SLC75A1, SUN1, ELOVL1, RRM2B, MAT2B, FBN1, NONO, OXSR1, PDHB, TAGLN2, IGFBP1, RCN3, HLA-DRB1, RPS26, UBXN4, PACSIN2, PYCR2, LDHB, SDCBP, UBE2L3, TMEM214, MON2, GYS1, DCTN3, FAM114A1, LYPLA2, CDC42, ADAM9, AGL, HNRNPU, SSBP1, APEX1, APOE, SEC24C, PDCD4, TGM1, ATP5F1B, NDUFS3, DPP7, ACY1, SLC1A5, AK3, KIF13A, WASF2, SNRPD3, GNB2, LARS1, TMED7-TICAM2, HMGA2, NDUFA5, DDX39B, GOPC, RPSA, EPN2, GET3, AEBP1, ANXA1, NAMPT, HK1, TMEM245, SCFD2, ITGA6, RELCH, PGRMC1, COPS3, WARS1, YWHAQ, TMPO, PRPF31, RHOG, NT5DC1, F3, SCARB2, YWHAZ, IL1RN, SCRIB, COPS7A, GALK1, SRSF7, TPD52L2, CSE1L, COX4I1, AIF1L, LSM3, UACA, ANPEP, SERPINA3, ERAP1, ABHD14B, HNRNPAB, PSMC1, OSBPL10, PDLIM5, DDRGK1, SPTBN1, NIPSNAP1, LPP, CYCS, LRBA, RPLP2, AP2A1, RPS11, BZW1, UBXN1, PPP1CB, UFD1, JUP, DYNC1LI2, SH3GL1, RAP1A, HSP90B1, APEH, ENDOD1, AP1S1, PNPLA6, FKBP4, ECPAS, ITIH4, RPS8, ALDH6A1, TTR, NAP1L1, MAP2K1, PRAF2, RPL3, SORD, RPL12, TTN, UGGT1, RPS6, PROM2, RPS10-NUDT3, LMNB2, FMNL2, EIF4E, COLGALT1, ZW10, RPLP0, MVP, FRYL, MOB1A, CORO1C, PLXNA2, SNX6, C4A, ERO1A, RPL10A, ATP5MK, PLA2G4A, ARSA, RPS13, CTPS1, RAD23A, FMR1, IFIT5, NRBP1, HNRNPH1, EGFR, LLGL2, MT-ND1, APPL1, CAPN2, THBS1, NIPSNAP3A, THYN1, TOM1L2, COL6A3, HACD4, PRKDC, COPS2, ANP32E, TPI1, TCEAL3, HSD17B12, ADH5, LUM, NR3C1, RBMX, OSBPL9, PAPPA, VDAC1, SSR1, NOL3, DRG2, ARMC10, SLC25A11, BZW2, ATP2A2, NIF3L1, ARCN1, PABPC4, HSPG2, EIF3K, APOD, UCHL3, IMMT, UBE2M, H2AZ2, STOM, WASHC2A, IGF2BP3, NPTN, TXN, EEF1B2, ARAF, IPO7, ACAA1, EEA1, LRP1, SLC25A3, PFKL, DDX1, SRI, MATR3, LZIC, AFM, OGN, SORBS3, PLP2, ADD1, BUB3, MPC2, COL5A2, STK11IP, MDH2, COMT, ELP3, LBP, HSPA1B, ACO1, DPYSL3, EIF3L, CCT8, IFI30, PPP1CA, CD248, EIF4G1, RAB2A, PNPT1, PAICS, TBC1D5, NUP98, SRPRB, KCTD12, KCMF1, FAHD1, GC, HSPB6, RPL9, DCTN1, REEP5, FAM162A, HMGN1, EEF1D, NDUFS8, PFDN2, TNPO2, TIMM44, CTNNA1, ELMO3, BASP1, XPOT, ZYX, DYNC1I2, RPS12, TXNDC17, CLIC3, PTBP1, SNX1, CTSC, ARPC5L, RPL31, AP3B1, DCXR, DNPH1, SLC2A1, RAB18, SH3YL1, GNPDA1, PPM1F, ATL3, RPL22, SLC25A24, ABCB7, SOD1, GPI, TBC1D9B, SPRYD4, ANKFY1, VTA1, HNRNPUL1, CRTAP, PAIP1, SSR4, WDR1, PHKB, CACYBP, CIRBP, PCMT1, COPG1, UQCRFS1, VPS45, TCP1, HMGB2, PSMB4, S100A11, CNN3, HSPB1, FUS, SNRPN, PIGS, PTGES3, CROT, PPT1, ANO6, CARMIL1, SEC23IP, DNAJB2, CBX1, EIF3H, RAB5A, M6PR, COL14A1, CTNND1, SOD3, OSTF1, FSTL1, RPS23, YWHAE, CUL4B, TRA2B, HNRNPF, GSS, VPS26B, PRKRA, HSPD1, SMS, KIAA1217, CFH, TPBG, PARP9, PSME2, PDIA3, PSMC3, PRKAR2A, EIF3G, VAPA, MTDH, MAP1S, XAGE2, FLNA, BST2, CDH1, GUK1, SRPRA, DYNC1LI1, LGALS1, ROCK1, AGT, SIAE, PYGL, P3H4, LAP3, EPB41L2, PMVK, EFTUD2, DSTN, AGRN, RDX, COPZ1, LNPEP, FAM3C, PSMC4, PIGO, PALM2AKAP2, ACAT1, NOMO3, COL6A1, ANP32A, SERPINB2, CYB5R1, ZC3H15, PRPF19, HP, USO1, DNAJB11, TOLLIP, HMGN2, USP7, COPB1, FAF2, VAT1, PXDN, VPS25, SERPINB7, RPS24, ARHGAP17, RPL27, PPA1, PARP1, PON2, QDPR, NDUFA9, EIF2S2, RPL6, TMEM43, NUTF2, NAPA, U2AF2, S100A16, UBE4A, STX7, ERMP1, PRKCSH, ACOT9, ECE1, TRIM16, DRG1, PPP2CA, RAB8A, GNAS, HDHD5, NCKIPSD, CADM1, RPL14, RTN3, OSBPL3, RNF170, TCP11L1, CNBP, AP2M1, CAV1, GALNT6, NDUFA13, TRIM29, PSAP, PML, DES, GPX3, NEK7, COMP, ACOT13, MAVS, DPP9, CAPZA1, SDHB, RPL23A, CNOT1, HMOX2, TRAPPC3, ACO2, PLS3, ARPC2, GNG5, NUP214, CD14, THBD, NELFCD, PRDX2, TFG, HTRA2, QPCTL, RPL27A, NUP155, RUVBL1, TOMM70, SPCS2, COASY, OPTN, CYB5R3, LMCD1, FCGBP, AAMDC, NNT, SSC5D, EIF4A1, SEPTIN9, ACSL3, EHD2, KRT13, RSU1, LOXL2, GDI1, SULT2B1, CAPN1, PSMD14, PDLIM2, WNT5A, TRIM47, TXNDC5, C1QBP, ARF6, LAMC2, ERGIC3, ATP5F1A, GNS, PARK7, CLEC3B, GMFB, IDH3G, MTCH2, PURA, TJP1, FH, MCCC2, ESD, PSMD10, SNX12, GARS1, EIF3A, ANXA11, GLG1, EIF3C, SHMT2, P3H1, CLTA, GOLPH3, CUL2, AIMP2, CTNNB1, PARVA, H4C8, CYB5B, PREP, EIF3B, CCDC47, ALG12, FBN2, NME1-NME2, TP53I3, COMMD4, MPI, PADI1, HSP90AA1, CLIC4, SEC22B, LPCAT1, SLC25A4, AGR3, ATP5MF, TMEM40, ANK3, GGH, DNAJA2, REXO2, GAPDH, SPARC, ASAP2, PSMB3, TGM2, DIAPH1, CFL1, NHLRC2, RAP1B, DIABLO, ACTR1A, TMED3, RPL24, UBA3, DDX17, MYH9, SLC2A3, CUL3, DSC2, MAP2K4, LNPK, RAB22A, FAH, F11R, H1-0, SCCPDH, CD99, HDLBP, UNC45A, LGALSL, PIP, LEMD2, KPNB1, PSMD13, SLC3A2, ADI1, SNX8, CDK5RAP3, PKP3, HNRNPK, DOCK1, SLC25A5

Column: mmc2.xls-Table_S5-Unnamed_3
Caption: Supplementary data 2
Genes (282): GPC1, ITIH4, SERPINA3, LAMA4, WNT11, VTN, SERPINB4, S100A16, LAMC2, SERPINB2, VWA5A, ITIH1, SERPINA7, FGL2, LAMB1, SPON2, SLPI, SERPINA5, VIT, THBS3, LMAN1, MUC16, TNXB, IGFALS, PLXND1, COL6A2, SERPINB8, HABP2, SEMA4D, CPN2, ANXA4, ANXA8, SERPINB7, F10, LTBP4, CSPG4, PLXNB1, SCUBE1, MFAP1, ANXA9, HGF, SERPINA1, LGALS8, PAPPA, ANXA1, ANXA11, LTBP3, ISM2, C1QC, TGM1, FGG, VWA1, F9, S100A11, ANXA6, CTSH, PRG2, WNT5A, ADAMTS1, LTBP1, CTHRC1, DCN, WNT7A, HTRA1, COL15A1, OGN, LAMC1, EMILIN2, HTRA3, SERPINB6, FBN2, NID1, A2M, LOXL1, SERPINB9, ITIH5, COL6A1, HSPG2, ADAM10, MATN2, ANXA2, COL16A1, S100A4, PLG, COL1A2, SERPINA4, TIMP3, FSTL1, ANXA8L1, LOXL4, FBLN2, CRELD1, EGLN1, HAPLN3, NID2, LUM, PDGFB, COL12A1, LAMB2, S100A6, IGFBP2, MMP2, F13B, COL4A6, LAMA1, LGALS9C, LAMC3, COL5A2, S100A7, LGALS3, IL1RN, SERPINF1, PXDN, FGF2, P4HA2, GAS6, CSTB, LOXL2, EMILIN1, ADAMTS5, COL5A1, AGRN, TGFBI, LEFTY2, GDF15, PLXNB2, HRG, LTBP2, SDC4, F2, PLXNA3, MUC1, MMP23B, ADAM12, MMP14, PAPPA2, CTSC, FAM20B, COL17A1, DPT, A2ML1, KERA, CTSS, MXRA5, MMP19, COL6A3, PLXNA2, CHRD, SEMA7A, CRISPLD2, ANXA3, SERPINB5, COL18A1, ECM1, CSH1, SVEP1, IGFBP4, AMBP, PZP, LGALS7, CHRDL1, PAMR1, WNT2, MFAP4, PODN, EFEMP1, F13A1, CILP, FBLN5, ITIH2, SERPIND1, TGM2, PDGFD, MFGE8, COL4A2, BGN, PLOD2, TNC, COMP, CRIM1, AGT, CTSF, LAMB3, SPP1, LAMA3, HCFC1, S100A10, ASPN, BMP1, PRELP, SDC1, PLOD1, S100A2, FBN1, SFTPD, FSTL3, COL3A1, EBI3, DMBT1, HMCN2, COL4A1, S100A14, CLEC3B, SRPX2, AEBP1, THSD4, EFEMP2, SEMA3B, SFRP1, NGLY1, CRLF3, SERPINB1, CRELD2, COL14A1, TINAGL1, THBS1, CTSA, LGALS1, ADAM9, PCOLCE, FBLN1, PLXNA1, SERPINE1, PF4, MMRN1, F12, TIMP2, FGA, SERPINF2, IGFBP1, ADAM17, TSKU, SERPINB10, P4HTM, C1QB, LOXL3, CTSD, CTSB, HPSE, VWA3B, HPX, HTRA4, SRPX, PRSS1, EGFL7, LAMA5, S100A8, SPARC, ANXA7, TGM3, SERPINA6, CTSZ, LRG1, ABI3BP, PLOD3, LAMA2, COL1A1, COL7A1, S100A13, IGFBP7, SERPINH1, S100A9, PRL, MFAP2, VCAN, FMOD, OMD, SFTPB, VWF, CD109, COL11A1, CTSL, HAPLN1, LOX, SERPING1, SEMA3C, S100P, OGFOD1, KNG1, IGFBP3, FGB, TIMP1
